Paper: PMC13649737
Gene lists read by software from the paper's tables and supplementary files (Rummagene). Names were converted to human gene symbols, whatever the organism studied; row order is not kept.

Column: 42003_2026_10995_MOESM3_ESM.xlsx-Differential_gene_expression-gene
Genes (566): AASDHPPT ABCB1 ABCC6 ABCG1 ABHD5 ABO ACAD9 ACCS ACER2 ACO1 ACSL4 ADAM23 ADGRA3 ADGRB1 ADPRS AGBL1 AHSP AK9 ALKBH4 ALPK1 ALS2CL ANK3 ANKRD18A AP1M1 AP4S1 APCDD1L APOOL APPL2 AQP8 AREG ARFRP1 ARK2C ARL1 ARL6 ARL6IP6 ARMC12 ASPH ATF1 ATG13 AURKA AXIN1 AXL B3GALNT1 B3GALT4 BACC1 BARD1 BBLN BCKDHB BCL2 BEX3 BFSP2 BLZF1 BMP1 BMP8B BORCS8 BUD13 BYSL C16orf96 C6orf132 C7orf78 CA1 CALD1 CAND2 CAP2 CAPN13 CCDC110 CCDC87 CCL4 CCP110 CCT5 CD160 CD302 CD38 CD8A CDC14B CDC42EP3 CDC7 CDCA8 CDHR3 CELA1 CEP290 CEP83 CES3 CFAP119 CFAP210 CFAP298-TCP10L CFAP52 CH25H CHCHD4 CHCHD6 CHIC1 CHRM4 CIP2A CLCN4 CLCN5 CLDN10 CLEC7A CMC1 CMKLR2 CMPK2 CNOT10 COL1A1 COLGALT2 CORO1B CPN1 CPOX CPPED1 CPSF2 CPVL CRTAM CRYBG1 CRYZ CSF2RB CTNS CTSE CTU2 CYBB CYP2C19 DAB1 DACT1 DBI DCPS DCTN1 DDRGK1 DERA DGKK DHRS7 DHX34 DLL1 DNAAF4 DNAJC30 DOLK DPY19L2 DPYS DPYSL4 DPYSL5 DRC10 DUOXA1 DUSP2 DUSP3 DUSP7 DXO DYNC2I2 EIF6 ELL2 ELOVL4 ENOX2 EOLA2 EPB41L3 EPGN EREG ERI1 ERRFI1 ETNK2 EVA1A EXOC2 EXOSC1 F11 FA2H FABP6 FAM13A FAM168A FASTKD3 FBXL4 FBXO36 FBXO4 FBXW8 FCHO2 FCRLA FGFR1 FGL2 FIG4 FIGNL1 FLT4 FLYWCH1 FOLH1 FPR1 FZD3 FZD6 FZD8 G0S2 GAB1 GABRR3 GALNT7 GALNT8 GBA1 GBP7 GCC1 GCNA GDF15 GDPD5 GDPGP1 GET1-SH3BGR GFRA2 GIMAP5 GLRA3 GMDS GNA15 GNLY GOLGA6L4 GOLGA7B GPATCH1 GPM6A GPR132 GPR137B GPR15 GPR55 GRIN2D GSDMA GSTM3 GTF2E1 HASPIN HAUS3 HAVCR1 HBA1 HBA2 HBB HBD HCCS HCRTR2 HDGFL3 HEATR6 HEBP1 HECTD2 HGH1 HK2 HKDC1 HLA-DMB HLA-DQA2 HLA-DQB2 HLA-DRB5 HLA-G HMOX1 HPN HRAS HSD17B10 HSD17B2 HSD17B7 HSF2BP HSPA1B HSPH1 HTR2C HVCN1 HYDIN IFIH1 IFIT1 IFIT2 IFIT3 IFTAP IGFLR1 IL12A IL18RAP IL6 INPP5B IPCEF1 IPO8 IPO9 IQSEC3 IRAK3 IRS2 IRX2 ISYNA1 ITGA5 ITGAL KCNC4 KCNJ14 KCNJ15 KCNK13 KCNQ3 KCTD5 KIF11 KIR2DS4 KIR3DL1 KIR3DL2 KLF1 KLF4 KLHDC8A KLRB1 LAMC2 LAPTM4B LCORL LCTL LDLR LIAT1 LIN7A LMO2 LRIF1 LRRC37B LRRC69 LRRC8B LRRN3 LTA LYSMD4 MAK MAN2A1 MAP3K20 MAP3K7CL MAP3K9 MAP9 MAPRE3 MCEE MCUR1 MED20 MEIOC MFAP1 MICAL2 MINDY2 MIPEP MIS12 MKRN3 MKS1 MLLT11 MMP2 MMP9 MNS1 MPIG6B MPP4 MRPS35 MS4A4E MSH2 MT2A MUC13 MUC7 MYB MYO10 MYO18B NACC2 NAGS NAP1L5 NCALD NCKAP5L NCR3 NDUFB3 NEFL NFIC NIM1K NIPAL2 NME1 NMI NMNAT1 NOM1 NOS1AP NPM3 NR1D1 NRIP3 NSMAF NSRP1 NT5C NT5C3B NTSR1 NUDT9 NUP42 OAS1 OAT OLFM3 OR56B1 ORC6 OSBPL10 OSM P2RX1 P2RY14 P3H3 PAFAH2 PAIP2B PAK1IP1 PARG PASK PBK PDC PEG10 PELO PERP PFKFB4 PGRMC1 PHKG1 PILRB PIWIL4 PKP4 PLA2G7 PLPP5 PMAIP1 PMM1 PNMA2 PNMA8A POLE4 POLR1G PPP1R2C PPP1R3F PRCP PRDX4 PRELID2 PRG4 PRR11 PRRG2 PRRT3 PRSS58 PSMG3 PTGER2 PTPRT PUS7 QPCTL RAB2B RAB33A RAB6B RABEPK RAD1 RAD9B RAI1 RALYL RBM6 RCN2 RDH10 RELL1 RGS1 RHEBL1 RIBC1 RNASE1 RNF130 RNF169 RNF17 RNF182 ROCK2 RPRD1A RPS26 S100A4 S100B S100P SCARB2 SCARF2 SDC4 SEC24D SEL1L2 SELENON SEPTIN3 SEPTIN8 SERPINF1 SH2B3 SH2D1A SH2D1B SLC13A5 SLC16A14 SLC25A11 SLC25A25 SLC25A30 SLC25A43 SLC30A6 SLC31A2 SLC35E4 SLC39A14 SLC3A1 SLC9A6 SLX4 SMAD5 SMC2 SMDT1 SMIM14 SMOC1 SNAPC1 SNX17 SNX31 SOCS2 SPATA24 SPMIP1 SPMIP7 SPRED3 SPRTN SPRY2 SRCAP SSH3 ST6GALNAC1 STARD5 STK36 STRIP2 STXBP1 SUN1 SVIL SYNE1 SYNM TARS2 TBC1D5 TCEAL4 TCEANC2 TEAD3 TECPR2 TEX48 TFDP1 THBS1 THRB TIAM2 TMCC2 TMEM106A TMEM140 TMEM192 TMEM45B TMOD4 TNC TNF TNNC1 TOMM40 TP53I11 TPI1 TRAPPC2B TRIM58 TRIM61 TRIM69 TRPC4AP TSEN54 TSHR TSHZ2 TSHZ3 TTYH2 TUBGCP3 TUBGCP4 TULP2 TWNK UAP1L1 UBA5 UBA7 UBE2NL UBLCP1 URAD USP30 USP32 USP6NL UTP18 VCAM1 VDR VPREB3 VSIG4 VWA5A WEE1 XDH XKR8 YBEY YBX3 ZBTB21 ZBTB43 ZBTB48 ZDHHC7 ZEB1 ZEB2 ZFP28 ZFP36 ZFP37 ZHX3 ZKSCAN4 ZNF154 ZNF165 ZNF181 ZNF329 ZNF416 ZNF440 ZNF491 ZNF518A ZNF552 ZNF582 ZNF595 ZNF608 ZNF615 ZNF616 ZNF689 ZNF718 ZNF79 ZNF793 ZNF816-ZNF321P ZNF891

Column: 42003_2026_10995_MOESM5_ESM.xlsx-Result_Summary_Information-MILLIPLEX_Analyst_Detail_Report
Genes (21): CCL2 CCL5 CSF2 CXCL1 CXCL12 CXCL8 IL10 IL13 IL15 IL18 IL1R1 IL2 IL21 IL22 IL27 IL31 IL4 IL5 IL6 IL7 IL9
